Paper: PMC6888893 (part 3 of 3)
Gene lists read by software from the paper's tables and supplementary files (Rummagene). Names were converted to human gene symbols, whatever the organism studied; row order is not kept.

Column: 41422_2019_228_MOESM6_ESM.xlsx-genes_correlated_with_RUNX1-Table_S1_-_Genes_correlated_with_RUNX1_in_aECs_Related_to_Fig_2
Caption: expression patterns were positively correlated with that of RUNX1 (Fig. 2h; Supplementary information, Table **S1**)  Supplementary Table S1
Genes (110): ADNP2, ANGPT1, ANP32B, BACH1, BCL7A, BTBD2, CCNB1IP1, CCT5, CEBPB, CNBP, DCXR, DNAJB1, DVL3, EEF1B2, EHMT2, EIF3E, FAIM, FBRSL1, FBXO17, FGFRL1, FKBP4, FXR1, GNL3L, HELZ2, HMGA1, HNRNPA1, HSP90AB1, HSPB2, IL33R, INTS6L, KCTD2, KHSRP, KLHL13, KPNA6, LPIN2, LTA4H, LYRM4, MACROH2A2, MIS18A, MMP9, MND1, MNT, MTAP, MTARC1, MYB, MYCN, NCOA7, NOL8, NOP14, NPM1, NUCLEOLIN, NUP107, PABPC1, PABPC4, PDE8B, PGAP2, PLEKHH3, PPP2CB, PRKCE, RABL2B, RACK1, RAD21, RLF, RPL10A, RPL11, RPL14, RPL18, RPL22, RPL23, RPL23A, RPL29, RPL32, RPL36, RPL36A, RPL37A, RPL5, RPL6, RPL7A, RPL9, RPLP0, RPS10, RPS15A, RPS2, RPS20, RPS24, RPS3, RPS4Y1, RPS8, RPS9, RPSA, RSL1D1, RUNX1, SEC31B, SETD2, SLMAP, SPOCK3, SPRY2, ST13, SUCO, SUV39H2, TFDP2, THOC5, TKFC, TKT, URB1, USPL1, ZMAT1, ZNF320, ZNF34, ZNF714

Column: 41422_2019_228_MOESM7_ESM.xlsx-Sheet1-Table_S2_-_Pattern_genes_in_pseudotime_analysis_Related_to_Fig_3
Caption: distinct gene expression patterns (Fig. 3i, j; Supplementary information, Fig. S3f, g and Table **S2**)  Supplementary Table S2
Genes (1978): A2M, AACS, AADAT, AAK1, AAMDC, AARS2, AASS, ABCA1, ABCE1, ABCF1, ABHD10, ABHD14B, ABI2, ABI3, ABL2, ABLIM1, ACAD8, ACAP1, ACAP2, ACLY, ACOT2, ACSF3, ACTG1, ACTN1, ACTN4, ACTR1A, ACTR2, ACVRL1, ACYP2, ADAM10, ADAM12, ADAM15, ADAM28, ADAM8, ADCY4, ADCY7, ADGRF5, ADGRG1, ADGRG6, ADGRL4, ADI1, ADISSP, ADK, ADM, AFAP1L1, AFAP1L2, AFDN, AGPAT1, AGPAT2, AGRN, AHI1, AHNAK, AIF1, AIF1L, AK1, AK2, AKAP12, AKR1A1, ALDH1A1, ALDH7A1, ALG3, ALOX5, ALPK3, AMD1, AMOTL2, ANGPT1, ANKRD33B, ANO10, ANO6, ANP32B, ANP32E, ANTXR2, ANXA1, ANXA2, AOPEP, AP1S2, AP2A2, AP2S1, AP3M1, AP3M2, APBB1IP, APEX1, APIP, APLP2, APOC1, APP, APPBP2, APRT, ARAP3, ARF1, ARF4, ARF5, ARFGAP2, ARGLU1, ARHGAP18, ARHGAP21, ARHGAP28, ARHGAP29, ARHGAP45, ARHGAP9, ARHGDIA, ARHGDIB, ARHGEF12, ARHGEF15, ARHGEF6, ARHGEF7, ARID5A, ARID5B, ARL6IP5, ARMC6, ARMCX2, ARMCX3, ARPC5, ARRB2, ARRDC3, ASAP1, ASAP2, ATF4, ATIC, ATL2, ATOX1, ATP11A, ATP11C, ATP13A3, ATP1B3, ATP2A3, ATP5F1E, ATP5MC1, ATP5MC3, ATP5MK, ATP6AP1, ATP6V0D1, ATP6V0E1, ATP6V1B2, ATP6V1D, ATP8A1, ATP8B4, ATRX, AURKA, AURKB, AUTS2, B2M, B3GNT2, B4GALT1, B4GAT1, BAD, BAG6, BAZ2B, BCAP29, BCAR1, BCAT1, BCL11A, BCL6B, BCOR, BDH2, BEX1, BEX2, BEX3, BEX4, BEX5, BGN, BHLHE40, BICD1, BID, BIRC2, BLCAP, BLVRA, BLVRB, BMPR2, BPNT2, BRCA1, BRD8, BRIX1, BSG, BST2, BTBD3, BTBD7, BTF3, BTG1, BTG2, BTG3, BUB1B, BZW2, C12orf57, C19orf38, C1QTNF3, C1QTNF4, C1QTNF6, C1orf54, C2CD2, C4orf46, CA2, CADM1, CALCOCO2, CALCRL, CALD1, CALHM6, CALM1, CALU, CAMK1D, CAMK2G, CAMSAP2, CAMTA1, CAP1, CAPN2, CARD19, CARD8, CARHSP1, CARTPT, CASD1, CAST, CAT, CAV1, CAV2, CAVIN1, CAVIN2, CAVIN3, CBFA2T3, CBX1, CBX6, CCDC171, CCDC18, CCDC186, CCDC59, CCDC80, CCDC82, CCL3, CCL4, CCN1, CCN2, CCNA2, CCNB1, CCNB2, CCND1, CCND2, CCND3, CCNG1, CCNH, CCNI, CCNL2, CCNY, CCS, CCSER2, CCT8, CD109, CD151, CD164, CD24, CD276, CD300A, CD33, CD34, CD40, CD44, CD46, CD52, CD53, CD63, CD69, CD74, CD79B, CD81, CD82, CD83, CD9, CD93, CD99, CDC20, CDC37, CDC42BPA, CDC42EP1, CDC50A, CDCA3, CDCA4, CDCA7, CDCA7L, CDCA8, CDH13, CDH5, CDIPT, CDK17, CDK2AP2, CDKN3, CDT1, CEBPB, CELF2, CEMIP2, CENPC, CENPE, CENPF, CENPM, CENPT, CENPU, CENPW, CEP112, CEP126, CEP250, CEP68, CERK, CERS5, CFAP20, CFAP210, CFAP68, CFAP97, CFH, CFLAR, CFP, CGNL1, CHAF1A, CHCHD7, CHD1L, CHD7, CHEK2, CHKA, CHN1, CHST12, CHSY1, CIAO2A, CISD3, CKAP2, CKAP4, CKB, CKLF, CKS1B, CKS2, CLCN3, CLDN5, CLDND1, CLEC14A, CLIC4, CLINT1, CLIP1, CLSTN3, CLTC, CMBL, CMC1, CMSS1, CMTM8, CNBP, CNIH4, CNN3, CNPY2, CNST, CNTLN, CNTRL, COA4, COBLL1, COL11A1, COL1A2, COL23A1, COL4A1, COL4A2, COL5A2, COL6A1, COL6A2, COMMD2, COMMD3, COPS3, COPS9, COQ3, COQ8A, CORO1A, CORO1B, COTL1, COX15, COX7C, CPD, CPNE2, CPQ, CPVL, CPXM1, CRACR2B, CREB5, CREBRF, CRELD1, CREM, CRIM1, CRIP2, CRISPLD1, CRK, CRMP1, CROT, CRTAP, CRYBG3, CSF1R, CSF3R, CSKMT, CSNK1A1, CSPP1, CSRP1, CSRP2, CST3, CTNNA1, CTNNAL1, CTNNB1, CTSB, CTSH, CTSL, CTSS, CTTN, CTTNBP2, CTTNBP2NL, CUL3, CUTC, CXCL10, CXCL2, CXCL3, CXCL8, CXCR4, CXXC5, CYB5B, CYB5D2, CYB5R4, CYBC1, CYC1, CYCS, CYFIP1, CYP26B1, CYP2S1, CYP51A1, CYSLTR1, CYSTM1, CYTH2, CYTL1, CYYR1, DAAM1, DAB2, DAB2IP, DACH1, DAD1, DAXX, DAZAP1, DBF4, DBI, DBN1, DCHS1, DCK, DCLK2, DCTN2, DCTPP1, DCXR, DDAH2, DDIT3, DDIT4, DDX21, DDX3Y, DEDD, DEDD2, DEF6, DEGS1, DEK, DENND4C, DENND5B, DEPDC1, DEPP1, DERL1, DERL2, DGKH, DHCR24, DHCR7, DHRS3, DHRS4, DIPK1B, DIPK2B, DKC1, DKK1, DLC1, DLGAP4, DLL4, DMWD, DNAJA4, DNAJB1, DNAJC1, DNAJC2, DNAJC3, DNAJC9, DNMT1, DNMT3A, DNMT3B, DNPH1, DOCK1, DOCK2, DOCK6, DOCK8, DOCK9, DOK1, DPH3, DPP7, DPY19L1, DPYSL2, DSP, DST, DSTN, DSTYK, DTL, DTX2, DUSP1, DUSP2, DUSP5, DUSP6, DUT, DVL3, DYNC1H1, DYNC1I2, DYNC1LI2, DYNLT1, DYSF, EAF2, EBF1, EBNA1BP2, ECE1, ECE2, ECSCR, EDIL3, EDN1, EEF1A1, EEF1B2, EEF1D, EEF1E1, EEF1G, EEF2, EFCAB14, EFEMP2, EFNA1, EFNB2, EGFL7, EGR1, EGR3, EHD2, EHD4, EIF1AX, EIF1AY, EIF2AK1, EIF2D, EIF2S3, EIF3E, EIF3L, EIF4G2, EIF4G3, EIF5, EIF5A, ELF1, ELK3, ELMO1, ELN, ELOVL5, EMC1, EMC7, EMCN, EMG1, EMP1, EMP2, ENAH, ENC1, ENG, ENTPD1, ENTPD4, EOGT, EPAS1, EPB41L2, EPHB4, EPN1, EPN2, ERG, ERG28, ERO1A, ESAM, ESD, ETFA, ETS1, EVI5, EVL, EXOC3L1, EXOC3L2, EXOC5, EXOSC9, F11R, F2R, F2RL2, FABP5, FADS1, FADS2, FAH, FAHD1, FAM107B, FAM124B, FAM13A, FAM171A1, FAM177A1, FAM193B, FAM216A, FAM53C, FAM89A, FARP1, FASTKD2, FAT4, FAU, FBL, FBLIM1, FBLN1, FBN1, FBN2, FBXO21, FBXW5, FCER1G, FCHO1, FDPS, FDX1, FER, FERMT2, FERMT3, FGD4, FGD5, FGFR1, FHL2, FHL3, FILIP1, FKBP11, FKBP1A, FKBP2, FKBP4, FKBP7, FKBP9, FLNA, FLNB, FLOT1, FLT1, FLT4, FMNL1, FMNL3, FN1, FNBP1, FNBP1L, FNDC3B, FOS, FOSB, FOXK1, FOXO1, FRMD4A, FRMD4B, FRYL, FSCN1, FSTL1, FTL, FUOM, FURIN, FXN, FXYD5, FXYD6, FYB1, FYN, FYRD1, FZD4, FZD6, GAB3, GABBR1, GADD45B, GALC, GALK1, GALNT18, GALNT7, GAMT, GAPT, GARRE1, GART, GASK1B, GATA3, GATA6, GBGT1, GDI1, GDPD5, GET1, GFI1, GFI1B, GGCT, GGCX, GIMAP1, GIMAP4, GIMAP7, GIMAP8, GINS2, GIT1, GJA1, GJA4, GJA5, GLG1, GLRX, GLRX3, GLTP, GMFG, GMNN, GNAS, GNB4, GNG11, GNG12, GNG5, GNL3, GNS, GPATCH2, GPN3, GPR107, GPR161, GPX1, GPX4, GPX8, GRB10, GRINA, GRK2, GRN, GSN, GSS, GSTA4, GSTM3, GSTM4, GSTM5, GTF2B, GTF2F2, GTF3A, GTPBP4, GUCY1A1, GUK1, H1-0, H1-2, H2AC17, H2AC20, H2AC25, H2AC8, H2BC21, H2BC9, H3C4, H4C3, HAPLN1, HAPLN3, HAUS4, HBEGF, HCLS1, HDAC5, HDAC7, HDDC2, HDDC3, HDGFL3, HEG1, HERC1, HERPUD1, HES4, HEY1, HEY2, HID1, HIGD1A, HIPK2, HIRIP3, HJURP, HK1, HLA-A, HLA-B, HLA-C, HLA-E, HLF, HLX, HMCN1, HMCN2, HMGA1, HMGA2, HMGB2, HMGCR, HMGN2, HMGN5, HMMR, HNRNPA1, HNRNPL, HOOK3, HOPX, HOXA5, HOXB2, HOXB7, HPGD, HS6ST1, HSD17B11, HSD17B12, HSD17B14, HSD17B8, HSP90AA1, HSP90B1, HSPA2, HSPA9, HSPD1, HSPE1, HYAL2, HYOU1, ICAM1, ICAM3, ID1, ID2, ID3, IDH1, IER3, IER3IP1, IER5L, IFI27L2, IFITM2, IFITM3, IFNGR1, IFT25, IFT57, IGDCC3, IGF1R, IGF2BP2, IGFBP2, IGFBP3, IGFBP4, IKBIP, IKBKE, IKZF1, IL11RA, IL13RA1, IL1B, IL6ST, ILK, IMP4, IMPDH1, IMPDH2, INF2, INPP1, INPP5D, INPP5K, INSIG1, INTS1, INTS12, IQGAP1, IRAG2, IRAK3, IRF2BP2, ITFG1, ITGA2B, ITGA4, ITGA5, ITGAE, ITGAV, ITGB1, ITGB2, ITGB3BP, ITGB5, ITM2A, ITM2B, ITM2C, ITPR3, ITPRIP, ITSN1, IVNS1ABP, JADE1, JAG1, JAG2, JAM3, JAML, JCAD, JMJD1C, JPH1, KANSL1, KAT7, KCNK17, KCTD10, KCTD12, KCTD15, KDELR2, KDR, KHDRBS3, KIAA1191, KIAA1671, KIDINS220, KIF14, KIF15, KIF16B, KIF1B, KIF22, KIF23, KIF2C, KIF5B, KIFAP3, KIT, KLC1, KLF10, KLF2, KLF4, KLF6, KLF7, KLHL24, KLHL4, KLHL9, KTN1, LACTB2, LAIR1, LAMA4, LAMA5, LAMB1, LAMC1, LAMTOR1, LAPTM4A, LAPTM4B, LAPTM5, LASP1, LATS2, LBR, LCP1, LCP2, LDB2, LDHA, LDHB, LDLR, LEPROTL1, LETMD1, LGALS1, LGALS9, LGMN, LIFR, LIG1, LIMCH1, LIPA, LMAN2, LMBR1, LMBRD1, LONP1, LOXL2, LPAR6, LPCAT2, LPIN1, LPIN2, LPP, LRCH1, LRIG3, LRMDA, LRP10, LRP6, LRRC32, LRRC8A, LRRC8C, LRRCC1, LST1, LTA4H, LTBP4, LUZP1, LY6E, LYAR, LYN, LYSMD2, LYZ, MACROH2A1, MAD2L1, MADCAM1, MAGED1, MAGED2, MAGEH1, MAGI1, MAN2A1, MANBAL, MANF, MAP1B, MAP1LC3A, MAP3K11, MAP4, MAP4K3, MAP4K4, MAP7D3, MAPK14, MAPK3, MAPK6, MAPKAPK3, MARCKS, MARCKSL1, MARK4, MASP1, MAST4, MASTL, MATK, MAVS, MBNL2, MBP, MCAM, MCCC1, MCM10, MCM2, MCM3, MCM4, MCM5, MCM7, MCRIP1, MCRIP2, MCU, MDH2, MDK, ME3, MECOM, MED13L, MED19, MED30, MEGF8, MEIS2, MEPCE, METTL26, METTL8, MEX3B, MFGE8, MFNG, MFSD1, MGAT1, MGST1, MGST3, MICAL1, MID1, MIDN, MINPP1, MIS18BP1, MKI67, MLC1, MLF1, MLH1, MLLT3, MMAB, MMD, MMP16, MMP2, MMRN1, MMRN2, MND1, MOAP1, MOCS2, MPDZ, MPL, MPP1, MPRIP, MPZL1, MRC2, MRI1, MRPL11, MRPL12, MRPL14, MRPL18, MRPL21, MRPL37, MRPL41, MRPL58, MRPS17, MRPS18B, MRPS2, MRPS26, MRPS35, MSH6, MSMO1, MSN, MSRB3, MT2A, MTCH1, MTHFD2, MTIF2, MTMR2, MTRF1L, MTSS1, MTURN, MTUS1, MVB12A, MVD, MXD1, MYB, MYC, MYCT1, MYD88, MYDGF, MYH10, MYH9, MYL12A, MYL12B, MYL6, MYO10, MYO1C, MYO1E, MYO1F, MYO6, MZT2B, NAA10, NAA38, NAALAD2, NAB1, NACA, NAGK, NARS2, NAT10, NAV1, NAXE, NBN, NCAPH, NCF4, NCKAP1, NCKAP1L, NCKAP5, NCOA3, NCOA7, NDEL1, NDFIP1, NDUFA3, NDUFAF2, NDUFAF8, NDUFC2, NECAP2, NECTIN2, NEDD9, NEK3, NENF, NES, NFATC2, NFE2, NFE2L1, NFIB, NFKB1, NFKBIA, NFKBIE, NFKBIZ, NGRN, NHERF2, NIBAN2, NICOL1, NID1, NID2, NIFK, NINJ2, NISCH, NIT2, NKIRAS2, NKTR, NME1, NMI, NNAT, NOA1, NOB1, NOC3L, NOL4L, NOL7, NOLC1, NOP16, NOP53, NOP56, NOP58, NOS3, NOTCH1, NOTCH3, NOTCH4, NPDC1, NPM1, NPR1, NQO2, NR4A1, NR6A1, NRBP1, NREP, NRIP1, NRP1, NSA2, NSDHL, NSMAF, NSUN5, NSUN6, NT5DC1, NT5DC2, NT5E, NUCB1, NUCB2, NUCLEOLIN, NUDT1, NUDT14, NUDT22, NUF2, NUMA1, NUP37, NUSAP1, OAZ2, OBI1, OCIAD2, ODC1, ORMDL2, OST4, OXLD1, P2RX1, P3H1, P3H4, P4HB, PA2G4, PABPC1, PAICS, PAK1, PALMD, PAM, PAPSS1, PARP1, PARVA, PARVG, PBX1, PCBD1, PCDH10, PCDH12, PCLAF, PCNA, PCTP, PCYOX1, PDE4B, PDE8B, PDGFB, PDIA3, PDIA4, PDIA6, PDLIM1, PDLIM2, PDLIM5, PDLIM7, PDPR, PDZD11, PEA15, PEAK1, PEAR1, PEBP1, PECAM1, PFDN1, PFN2, PGAP6, PGD, PGM1, PGM2, PGM3, PGRMC1, PHACTR2, PHB1, PHC2, PHF19, PHF20L1, PHGDH, PHKB, PHLDA1, PHLDB1, PICALM, PIK3C2A, PIK3C2B, PIK3R3, PIM3, PIP4K2B, PIP5K1C, PITPNB, PKIG, PKM, PLAAT3, PLAC8, PLAGL1, PLAT, PLD4, PLEC, PLEK, PLEKHA1, PLEKHA5, PLEKHG1, PLEKHG2, PLIN2, PLK2, PLOD1, PLOD2, PLOD3, PLPP3, PLS3, PLVAP, PLXDC2, PLXND1, PMAIP1, PMEPA1, PMP22, PNO1, PNP, PNPLA8, PNRC2, PODXL, POLA2, POLE, POLR1D, POLR1F, POMP, PON2, POP5, POR, POU2F2, PPA1, PPA2, PPIF, PPIG, PPIH, PPP1CC, PPP1R15A, PPP1R16B, PPP2CB, PPP2R2A, PPP4R1, PPT2, PRAM1, PRC1, PRCP, PRDM16, PRDX2, PREX1, PREX2, PRICKLE1, PRIM1, PRKAR1A, PRKCD, PRKCH, PRMT2, PROCR, PROS1, PRPS1, PRR13, PRRC2B, PRSS23, PRTG, PRXL2A, PRXL2B, PSAP, PSIP1, PSMB10, PSMB4, PSMB8, PSME1, PSME2, PSMG1, PSTPIP2, PTAFR, PTGES2, PTGS1, PTGS2, PTK2, PTK2B, PTMS, PTP4A3, PTPN12, PTPN14, PTPN2, PTPN6, PTPN7, PTPRA, PTPRB, PTPRC, PTPRCAP, PTPRG, PTPRK, PTPRM, PTPRS, PTRHD1, PTS, PTTG1, PTTG1IP, PTX3, PUM3, PUS7, PXDN, PXN, PYCARD, PYGL, QKI, QPRT, RAB10, RAB11B, RAB13, RAB18, RAB1B, RAB27B, RAB31, RAB34, RAB37, RAB5B, RAB6A, RABAC1, RABGAP1, RAC1, RAC2, RACK1, RAD50, RAD51AP1, RAD51C, RAD54B, RAI14, RALA, RALB, RAMP2, RANBP1, RAPGEF2, RAPGEF5, RARG, RARS2, RASAL2, RASGRP3, RASIP1, RASSF8, RB1, RBFOX2, RBMS1, RBMS3, RBP1, RBPJ, RCBTB2, RCN2, RCOR1, RCSD1, RDH11, RDX, REEP3, REEP5, REL, REPIN1, RESF1, RFC1, RFLNB, RFWD3, RGS10, RGS14, RGS16, RGS18, RGS19, RGS3, RGS5, RHBDD2, RHOB, RHOC, RHOG, RHOJ, RILPL2, RMDN1, RNASE1, RNASEH2B, RNASET2, RND1, RNF111, RNF138, RNF144A, RNF7, ROBO3, ROBO4, ROCK2, ROGDI, RPA3, RPF1, RPF2, RPGR, RPL10, RPL10A, RPL11, RPL12, RPL13, RPL13A, RPL14, RPL15, RPL18, RPL18A, RPL19, RPL22L1, RPL23, RPL23A, RPL24, RPL26, RPL27, RPL27A, RPL28, RPL29, RPL3, RPL30, RPL31, RPL32, RPL34, RPL35, RPL35A, RPL36, RPL37, RPL37A, RPL38, RPL39, RPL4, RPL41, RPL5, RPL6, RPL7, RPL7A, RPL8, RPL9, RPLP0, RPLP1, RPLP2, RPP25L, RPS10, RPS11, RPS12, RPS13, RPS14, RPS15, RPS15A, RPS16, RPS17, RPS18, RPS19, RPS2, RPS20, RPS21, RPS23, RPS24, RPS25, RPS27, RPS27A, RPS28, RPS29, RPS3, RPS3A, RPS4X, RPS4Y1, RPS5, RPS6, RPS6KA1, RPS6KA2, RPS7, RPS8, RPS9, RPSA, RPUSD3, RRAGA, RRBP1, RRP1B, RSL1D1, RSL24D1, RSU1, RTL8C, RTN4, RUNX1, RUNX1T1, RUVBL1, RUVBL2, RYBP, S100A10, S100A11, S100A13, S100A16, S100A4, S100A6, S1PR1, SAP30BP, SARS2, SASH1, SASH3, SAT1, SBNO1, SC5D, SCARB2, SCARF1, SCD, SCML1, SDCBP, SDHAF3, SDHD, SEC13, SEC14L1, SEC23A, SEC31A, SEC61B, SEC61G, SEL1L, SELENBP1, SELENON, SELENOP, SELENOS, SELENOW, SELL, SELP, SEMA3G, SEMA6A, SENP7, SERF2, SERINC5, SERPINB1, SERPINB6, SERPINB9, SERPINE2, SERPINH1, SESN3, SETDB2, SETX, SF3A3, SGCB, SGSM3, SH2D3C, SH3BGRL, SH3GLB1, SHANK3, SHC1, SHC2, SHE, SHISA5, SIGLEC10, SIKE1, SIL1, SIPA1L2, SKIL, SLA, SLC12A2, SLC16A1, SLC17A9, SLC20A1, SLC25A24, SLC25A33, SLC25A4, SLC25A5, SLC26A6, SLC27A5, SLC29A1, SLC2A1, SLC2A3, SLC2A6, SLC35G2, SLC37A4, SLC38A1, SLC38A2, SLC39A1, SLC39A13, SLC39A3, SLC43A1, SLC43A3, SLC44A1, SLC44A2, SLC7A1, SLC7A6, SLCO3A1, SMAD1, SMAD6, SMAD7, SMAP1, SMARCA1, SMARCA2, SMARCA5, SMARCD1, SMARCE1, SMIM1, SMIM24, SMPD2, SMS, SMTN, SMU1, SMYD3, SNAI1, SNCG, SNRK, SNRNP25, SNRPB, SNRPF, SNU13, SNX14, SNX2, SOCS3, SORBS3, SORD, SORT1, SOST, SOX11, SOX12, SOX13, SOX17, SOX18, SOX4, SOX6, SOX7, SP100, SP110, SPARC, SPATS2L, SPC25, SPCS2, SPCS3, SPECC1, SPI1, SPIN4, SPINK2, SPINT2, SPN, SPOCK3, SPPL2A, SPRY1, SPRY4, SPTAN1, SPTBN1, SQLE, SQSTM1, SRFBP1, SRGAP1, SRGN, SRP14, SRPK2, SRPX, SRSF5, SS18L2, SSBP2, SSR2, ST3GAL6, ST6GAL1, STAB1, STARD3NL, STARD4, STAT3, STAT5A, STAU2, STC1, STIM2, STING1, STK17B, STMN1, STON2, STX12, STXBP2, SUCLG2, SULF1, SUMO3, SUN1, SURF4, SUSD3, SUZ12, SVBP, SYK, SYNE2, SYNGR1, SYNPO, SYPL1, SYTL1, SYTL2, TACC1, TACC3, TAF15, TAF1C, TAF9, TALDO1, TANC1, TAOK2, TAOK3, TAPBP, TAX1BP1, TBC1D16, TBC1D7, TBCB, TBCD, TBL1XR1, TBX3, TCAF1, TCEA2, TCEAL7, TCEAL9, TCF4, TCF7L1, TCF7L2, TCIM, TCIRG1, TCTN3, TEAD2, TEC, TECPR1, TEK, TES, TET1, TEX10, TEX30, TFAM, TFDP2, TFPI, TGDS, TGFB1I1, TGFBR2, TGFBR3, TGFBRAP1, TGM2, THBD, THEM6, THOC6, THSD1, THY1, TIA1, TIE1, TIFA, TIMELESS, TIMP3, TIPARP, TJP1, TJP2, TKT, TLE1, TLE5, TLNRD1, TM2D2, TM4SF1, TM4SF18, TM7SF2, TMA16, TMBIM6, TMCC3, TMCO1, TMED10, TMED3, TMEM100, TMEM101, TMEM107, TMEM109, TMEM132A, TMEM141, TMEM14A, TMEM14C, TMEM163, TMEM181, TMEM204, TMEM205, TMEM208, TMEM245, TMEM255B, TMEM273, TMEM41B, TMEM50A, TMEM88, TMEM98, TMOD3, TMSB10, TMSB4X, TMTC3, TNFAIP2, TNFAIP3, TNFRSF10D, TNFRSF1B, TNFRSF21, TNFSF10, TNIK, TOB1, TOLLIP, TOMM5, TOP2A, TP53I3, TPM1, TPM2, TPM4, TPMT, TPX2, TRABD, TRANK1, TRIM27, TRIM38, TRIM59, TRIOBP, TRIP12, TRIP13, TRO, TSC22D1, TSC22D3, TSPAN11, TSPAN13, TSPAN14, TSPAN18, TSPAN2, TSPAN3, TSPAN32, TSPAN6, TSPAN7, TSPAN9, TSPO, TTC13, TTC28, TTC3, TTF1, TTF2, TTL, TTYH3, TUBA1A, TUBB2A, TUBB2B, TUBB6, TUFM, TULP4, TUSC2, TUSC3, TXN, TXNIP, TYROBP, UACA, UBA7, UBAC1, UBE2C, UBE2E2, UBE2H, UBE2J1, UBE2L6, UBE2Q1, UBE2T, UBXN11, UBXN4, UCHL1, UCP2, UFSP2, UGDH, ULK3, UNC5B, UNG, UPP1, UQCRB, UQCRH, USO1, USP22, USP31, UTP23, UXT, VAMP2, VAMP5, VAMP8, VANGL1, VASH1, VAT1, VAV1, VCL, VCP, VGLL4, VIM, VMA12, VOPP1, VRK1, VSIR, VWF, WARS1, WASF2, WASHC4, WASL, WDFY1, WDR3, WDR43, WDR83OS, WIPF1, WIPI2, WLS, WSB1, WWC3, WWTR1, XBP1, XIAP, YAP1, YDJC, YEATS2, YEATS4, YES1, YIPF3, YIPF5, YJU2B, YRDC, YTHDC1, YWHAB, YWHAE, YWHAZ, ZBTB38, ZBTB48, ZBTB8A, ZC2HC1A, ZC3H12A, ZC3H8, ZCCHC14, ZDHHC20, ZDHHC3, ZEB1, ZFAND1, ZFP36, ZFP36L1, ZFP36L2, ZFYVE16, ZMYM2, ZNF124, ZNF467, ZNF511, ZNF518A, ZNF532, ZNF574, ZNF581, ZNF608, ZNF84, ZRANB1, ZSWIM6
